Paper: PMC7406652
Source: Rummagene, which extracts columns of genes from supplementary tables. Genes are given as human symbols even where the study used another organism, and not in the table's order.

Column: 41389_2020_255_MOESM2_ESM.docx-0-Primers
Caption: Supplementary materials and Methods
Genes (12): ALDH1A2, CD24, CD44, CDH1, CDH2, GAPDH, KLF4, POU5F1, SNAI1, SOX2, TWIST1, ZEB1
